Paper: PMC12494825
Gene lists read by software from the paper's tables and supplementary files (Rummagene). Names were converted to human gene symbols, whatever the organism studied; row order is not kept.

Column: main.nxml-Table_1-Gene; mmc2.pdf-1-Unnamed_4
Genes (29): ADCY2, ARHGAP15, BPTF, CELF4, CNOT4, CTNNA2, CTNND1, DCC, DRD2, ESR1, EXD3, EYS, FURIN, GIGYF2, GRIK3, KLHDC8B, L3MBTL2, LRFN5, MAD1L1, NCAM1, PJA1, POLA1, PTPRD, SLC12A5, SORCS3, TMEM106B, TRAF3, TSNARE1, ZNF804A
